Paper: PMC8260230 (part 1 of 3)
Source: Rummagene, which extracts columns of genes from supplementary tables. Genes are given as human symbols even where the study used another organism, and not in the table's order.

Column: elife-64819-supp2.xlsx-Chick_Stage5HH_Figure_3A-Epiblast
Caption: bud of 35-somite embryos (Figure 3A–C). We used the inDrops sequencing platform to analyze **2**  Tables showing the differentially expressed genes per clusters at stage 5HH, 6 somites, 35 somites, all chicken data, chicken data subset, neuromesodermal progenitor (NMP) early and late reclustering with and without HOX genes and the mouse subsets.Each cluster is divided into three subcolumns where the first column indicates the gene name, the second column the p value, and the third the log fold changes. All the tables are ranked by z-score. The expression of the 10 first genes with the highest log fold change for each cluster is shown in the dotplots
Genes (97): ABCE1 ADSS2 ANP32E AP1S3 ARHGDIA ARPP19 ATP5MC3 BTF3L4 CALM1 CALM2 CAPRIN1 CBX3 CDCA7L CDK1 CIRBP COPS5 CTH CTPS1 CYRIB DDX5 EEF1A1 EIF1AY EIF3E EIF3H EIF3M EIF4G2 EIF5 ENO1 ERH FRZB G3BP1 GCLM GDI2 GNB1 GPX1 GPX4 H3-3B HDAC2 HELLS HSP90AA1 HSP90AB1 HSPE1 IGF2BP3 LARP7 MARCKSL1 METAP2 MYL12A NAP1L1 NUCLEOLIN NUDT21 PABPC1 PAICS PCBP2 PDCD4 PLPP1 PNRC1 POLR2E PPIA PRDX1 PRELID1 PSMA1 PSMA3 PSMA5 PTGES3 RANBP1 RBBP4 RPL23A RPL27 RPL29 RPL35 RPL37 RPS15A RPS16 RPS2 RRM1 SALL4 SEC61B SET SLC25A5 SRSF1 SRSF6 SUMO2 THOC7 TMSB15B TPT1 TRA2B UBE2G1 UMPS UQCR10 VDAC2 VIM WDR1 XPO5 YWHAE YWHAH YWHAQ ZDHHC6

Column: elife-64819-supp2.xlsx-Chick_Stage5HH_Figure_3A-Mesoderm
Genes (99): ACTB ACTG1 ADGRL2 AGRN AGRP AKAP12 ALDH1A2 ALDOC AMN1 APLP2 ATP5F1B ATP6V0D1 CADM1 CANX CCDC88C CD24 CDH2 CLEC19A CTBP2 DKK3 DLL1 EEF1D EEF2 EIF5B FAM133B FAU FN1 FST GATA5 GDF3 GLG1 GNAI3 GPC4 HDGF HMGB2 HSP90B1 HSPA5 JAM3 JCAD KDR KLHL9 LAMB1 LEF1 LRIG3 LZTS1 MANF MDK MEOX1 MESP1 MEX3A MSGN1 MTDH NDUFA1 NDUFB10 NDUFB5 NME2 NOTCH1 NPY NTM NUCKS1 P4HB PALD1 PARP1 PCSK5 PDIA3 PDIA6 PDS5B PLIN4 PMVK POMC PPFIBP1 PPIB PRRC2C PRTG PTN RACK1 RBBP6 RBM24 RDH10 ROCK1 RTF1 SERBP1 SETD6 SGPL1 SLC11A2 SRPRA TCF15 TIMM13 TM7SF2 TMEM131 TMSB4X TUBA1B TUBA1C TWIST1 UBA52 UBE2C WLS YBX1 ZEB2

Column: elife-64819-supp2.xlsx-Chick_Stage5HH_Figure_3A-Neural
Genes (98): AIG1 AMY1A AP1S3 ARL6IP1 ASTL ATP1A1 ATP1B3 ATP2B1 B2M CANX CCND1 CD276 CDH11 CENPF CLDN1 CTSV DAG1 DDOST DNMT3A EDNRB EPCAM EPHA1 F2RL1 FASN FGFR1 FGFR3 FN1 FRZB GBX2 GJA1 GXYLT2 HES5 HM13 HSD17B12 HSPA5 HSPA8 HTRA1 ID1 ID2 ING5 IPO9 ITM2A JUP LAPTM4A LARP7 MARCKSL1 MCAM MDK METRNL MFGE8 MPZL3 MRPS30 MSX1 NDUFA9 NPM3 NSG1 NT5DC2 NUDT16L1 P4HB PDGFA PDIA3 PDIA4 PDIA6 PGM1 PKM PLPP1 PLS3 POFUT1 POLR1E PPP4R2 RAD21 RFC3 RHOB RPN2 RTN4 SEC11A SEC61A1 SEC62 SELENOK SFRP2 SLC16A1 SLC2A1 SLC34A2 SP5 SPTBN1 SRPRB SSBP2 ST14 TKT TMED7 TNFSF10 TSPAN13 TXN USP22 VMP1 XPA YEATS4 ZFYVE19

Column: elife-64819-supp2.xlsx-Chick_Stage5HH_Figure_3A-NMP
Genes (99): AKAP12 ALDOC APCDD1 APLP2 ASPM ATP1B1 ATP2B1 ATP5PB ATP6V0C CDH2 CDX1 CEBPZ CKAP2 CLDN1 CLEC19A CLNS1A CMTM8 CSNK2A1 CTSD CTSV CXCL14 CYP1B1 DDOST DHX37 DLL1 EEF1D EPHA1 EPRS1 FGF19 FKBP9 FN1 GAD1 GFM1 GJA1 GXYLT1 HAS2 HIF1A HSP90B1 HSPA5 ID4 IGFBP2 ITGB1 JAM3 KRAS LFNG LONP1 MACO1 MAGI3 MESP1 MEX3A MFGE8 MPZL3 MRPS5 MSGN1 MSX1 MT-ND4L MYC MYCL NDC1 NKAIN4 NOTCH1 NUCB2 NUCKS1 P4HB PALD1 PDIA6 PKM PRTG RTN4 RYK SCAF11 SDC3 SGPL1 SKAP2 SLC16A1 SLC25A6 SNRPN SP5 SPARC SPTBN1 SRPRA SS18L1 TAF3 TBXT TMED7 TPP1 TRAP1 TRIM8 TUBA1C UBE2H UQCRQ VRTN WLS WNT5A WNT5B WNT8A XPO1 XPO7 ZNF326

Column: elife-64819-supp2.xlsx-Chick_Stage5HH_Figure_3A-Endoderm
Genes (98): ABCE1 ACTB ACTG1 ACTR3 ADSS2 AIF1L AKR1D1 ALDH1A1 ANO3 AP2M1 APOA1 ARHGAP11A ARHGDIA ARPC1A ATP5MC1 CALM2 CAPRIN1 CDC42 CDK6 CDX4 CHMP2B CLTA CMIP CNDP2 CNN3 COTL1 CSDE1 DDT DMD EIF3B EIF3E EIF4A2 ELOVL5 ENO1 FAM89A FIBIN FKBP4 FOXA1 FOXA2 G3BP1 GAB1 GATA5 GATA6 GNB1 H3-3B HSP90AB1 HSPE1 ID2 KPNA3 KRT18 KRT19 KRT7 LIMK2 LIN7C LSP1 MAPK6 METAP2 MLF2 MYL12A MYL9 NDRG1 NDUFA10 NUTF2 PABPC1 PDZK1IP1 PITX2 PLCXD1 PRKCI PSMD13 PTBP1 RANBP1 RGN RLIM RPL37 RPS15A RPS2 RRAS2 SALL4 SGK1 SIKE1 SLC25A3 SMARCA5 SNAP23 SOX17 SRSF6 SUMO2 TMSB4X TNFSF10 TP53BP2 TPM1 TPM4 TRIM71 VCP VIM WEE1 YWHAE YWHAH YWHAZ

Column: elife-64819-supp2.xlsx-Chick_Stage5HH_Figure_3A-Notochord
Genes (98): ACTB ACTG1 ACVR1 ACVR2A ADD3 ADGRL2 AMY1A APLP2 APOA1 APP ARL6IP1 ARL8B ATG101 BSG CADM1 CDCA3 CDH2 CEBPZ CHRD COMMD4 CTNNB1 CXCR4 DCBLD2 DHODH DNAJC3 EIF3K ERP29 FBLN1 FBXW7 FOXA2 GBX2 GCHFR GHITM GLG1 GPC4 H3-5 HAS2 HES4 HSP90B1 HSPA5 IGSF21 JARID2 KDELR2 KRT7 LGMN MAD1L1 MFAP2 MYL6 NAE1 NAPA NBL1 NHERF2 NOTO NUCKS1 OLFML3 OSGEPL1 OTX1 PDIA4 PFDN6 PLS3 POMC PPP1R3E PRADC1 PRKAR1A PRPF8 PRTG PTPRA RFXAP RYK SALL1 SEMA6A SERINC1 SERPINE2 SFRP1 SHISA2 SMYD2 SOX17 SPARC SPTAN1 SSR1 SST STK10 STOX2 SUDS3 TBXT TCF7L2 TMED10 TMEM131 TMSB4X TPI1 TSPAN6 TTC9 TUBA1A TUBB4B UTP20 VCAN WDR44 WLS

Column: elife-64819-supp2.xlsx-Chick_6Somite_Figure_3B-postPS
Genes (97): AKAP12 ALDOC ANKRD17 ANP32B AP1S2 ARID3A ATP1B1 ATP2B1 ATP5PB AURKAIP1 BAMBI CCDC59 CCND3 CDC42EP4 CDCA3 CDH2 CFC1 CIAPIN1 CLEC19A CORO1C COX7C DDX51 EEF1D EEF2 EIF3J EIF4H EIF5A2 FAU FIBIN FN1 GATA2 GATA5 HAPLN1 HDGF HOXA9 HOXB5 HSPA5 HYPK ID2 IFT54 IMPDH2 JAM3 KDR KICS2 LAMB1 LDHB LONP1 MACO1 MDK MED27 MESP1 MFGE8 MICOS13 MIF MSX1 MSX2 NDUFS8 NIP7 NOP58 NUCKS1 NUDT16L1 P4HB PALD1 PARP1 PDIA3 PGLS PIN4 PMVK PSMB7 RACK1 RASGRP3 RBBP6 RBM38 RORA RPL26L1 SALL4 SDC3 SERBP1 SKAP2 SLC39A3 SMAD6 SS18L1 SSB TGFB2 THOC1 TIA1 TIMM13 TMED7 TUBA1A TUBA1B TUBA1C UBA52 UBE2C UNC5B UQCC5 WDR3 WNT5A

Column: elife-64819-supp2.xlsx-Chick_6Somite_Figure_3B-NMP
Genes (98): ACTG1 ACTR1A ADD3 ADGRL2 AKAP12 ANP32B APCDD1 APLP2 ATP2B1 ATP5F1D ATP5ME CCT6A CD164 CDH2 CENPF CHD7 CHST15 CKAP2 CLDN1 COX4I2 COX7C CTSD DLL1 DPYSL2 DPYSL3 DRAXIN EPHA1 F2RL1 FAM133B FGF18 FGF19 FGF8 FGFR1 FUBP1 GAD1 GJA1 GLG1 GNAI3 HDGF HES5 HOXA4 HOXA7 HOXB7 HOXB8 ID3 ILF2 KDELR2 LFNG LMO4 MESP1 NASP NKAIN4 NME2 NOTCH1 NPM3 NT5DC2 NUCB2 NUDT1 NUDT16L1 PALD1 PARP1 PCNA PDIA6 PKM PPIG PREPL PRRC2C PRTG PSIP1 RAB6A SALL1 SCAF11 SDC3 SFPQ SKAP2 SLC16A1 SMARCE1 SS18L1 STMN1 SYNE2 TAF3 TBXT TFDP2 TM7SF2 TMED2 TMEM64 TRIM71 TUBA1A TUBA1B UBE2N USP22 VAPB WLS WNT5A WNT5B WNT8A XPA YBX1

Column: elife-64819-supp2.xlsx-Chick_6Somite_Figure_3B-LP
Genes (97): ABCF2 ABITRAM ABRAXAS2 ACOT7 ACTR3 ALYREF APOO BAMBI BRIX1 CANX CCM2 CCT8 CD24 CDC42BPA CDC42EP4 CDH11 CFC1 CLEC19A COMMD3 COQ7 DHCR24 DPCD EGFL7 EGLN1 EIF3A EIF3K ELOVL5 ETS1 FAHD1 FANCM FARP1 FIBIN FN1 GATA2 GATA4 GATA5 GFM1 HAPLN1 HMGCS1 HOXB5 HPDL HYPK ID2 IDH2 INPP5A JAM3 JCAD KRT18 KRT19 LAMB1 LASP1 LDHB LMO2 LRRFIP2 MAD1L1 METRNL MRPL21 MRPS22 MSMO1 MSX1 MTRF1L MYH9 NDUFAB1 NIP7 NRDC NUFIP1 OSTC PCMT1 PHLDA2 PITX2 PKM PPP1R8 PSMB4 RAB2A RCOR3 REXO4 RHOU ROMO1 RPL35 RRS1 RTF2 SCLT1 SEPTIN9 SMAD6 SMDT1 SQLE SRSF3 SUPT4H1 SVIL TAF12 TAL1 TBCA TGFBI TIMM8A TPX2 TUBA1C WDR55

Column: elife-64819-supp2.xlsx-Chick_6Somite_Figure_3B-Neural
Genes (99): ADSS2 ALYREF ANP32E ARHGDIA ARPP19 ATP5MC3 BLMH C1QBP CA2 CALM2 CAND1 CAPRIN1 CBX3 CCNB2 CCND1 CCT4 CDK1 CIRBP CLDN1 DNMT3A DUT EIF3L EIF4A2 EIF4E EIF4G2 ENO1 ERH FABP5 FABP7 G3BP1 GNL3 GPI H3-5 HELLS HES5 HOXA7 HOXB7 HSP90AA1 HSPE1 IGF2BP3 KDM3A KPNA2 LSM8 MARCKSL1 METAP2 MRPL14 MYL12A NDUFA6 NDUFB1 NSA2 NUP88 OAT ODC1 PABPC1 PCBP2 PCNA PDGFA PLPP1 PNRC1 POLR2E PPIA PRELID1 PSMA5 PSMB2 PSMD12 PTGES3 RANBP1 RBBP4 RBM24 RPA3 RPL27 RPL29 RPL37 RPRD1B RPS2 SAP18 SAV1 SET SF3A3 SIKE1 SLC25A5 SNRPD1 SRSF1 SRSF6 SUMO2 TAF15 TMED2 TNNC1 TOMM20 TRIB2 TRIM71 TUBB4B UBE2D3 UBQLN4 UQCRB VAPA VDAC2 WDR43 YWHAE

Column: elife-64819-supp2.xlsx-Chick_6Somite_Figure_3B-PSM
Genes (97): ADD3 ADGRL2 AKAP9 ALDH1A2 ANXA5 AP2A2 APLP2 ARID4A ATP2A2 BLCAP BRD2 CADM1 CCT2 CDH2 CENPX CLEC19A CLTB CYB5R3 DCBLD2 DDX46 DGCR6 DLL1 DNMT3A EIF5B ETFA FARSA FGF18 FGFR1 GBX2 GDF3 GMNN GNAI3 GTF2B H2AZ1 HMGB1 HMGB3 ILF2 JPT2 LBX2 LEF1 LRIG3 LTA4H MAPRE1 MBNL3 MEOX1 MEX3A MID1 MMD MSGN1 MTA1 MYL6 NARS1 NDUFS3 NDUFS6 NEBL NOTCH1 NSMCE3 NTM NUCKS1 OLFM1 P4HA2 PDIA3 PDPK1 PHF14 PHF20L1 POLR1E POLR2M PPFIBP1 PRCP PRRC2C PRTG PTN RAMAC RBM17 RNH1 RPN2 RRAGC RSPO3 SELENOT SF3B5 SIK1 SMARCA5 SMOC1 SNRPB2 SNRPF SP5 STMN1 STRA6 TCF15 TMEM100 TMEM35B TMSB4X UBE2H YBX1 ZC3H11A ZEB2 ZNF503

Column: elife-64819-supp2.xlsx-Chick_6Somite_Figure_3B-Endo_Ecto
Genes (98): ABCE1 ACTR3 ADSS2 ARF1 ARHGDIA ARL4C ATP5MC3 ATP6V1G1 BASP1 BTF3L4 C1QBP CALM2 CAPRIN1 CAPZA2 CCT5 CDC42 CIRBP CSRP2 DCAF13 DDX3X DDX5 DKC1 DMD DYNLRB1 EEF1B2 EIF3F EIF3I EIF4A2 EIF4G2 EIF5 ENO1 EPCAM G3BP1 GPX1 GPX4 H3-3B HNRNPA3 HNRNPH3 HSP90AA1 HSP90AB1 HSPA8 HSPD1 HSPE1 ID3 IGFBP2 KICS2 KRT18 KRT19 KRT7 LASP1 LGALS3 METAP2 MYL9 NDRG1 NUCLEOLIN NUTF2 PABPC1 PAFAH1B2 PAICS PDGFA PLPP1 PPP2CA PRDX1 PRELID1 PSMA1 PSMC3 PTBP1 PTGES3 RAN RANBP1 RGN RPL29 RPS15A RPS16 RPS2 SEC31A SNU13 SOX17 SRSF1 SRSF2 SRSF6 ST13 SUMO2 SUMO3 TMSB15B TOMM22 TRA2B TRARG1 TUBB2B UBB UBL5 UQCR10 VDAC2 VPS26A YWHAB YWHAE YWHAQ ZNF593

Column: elife-64819-supp2.xlsx-Chick_6Somite_Figure_3B-Notochord
Genes (98): ACTG1 ADAM10 ADGRL2 ANGPT2 APLP2 ATP5F1B ATP5MC1 BAK1 BTG1 CA10 CCDC47 CDH2 CHRD CLEC19A CNOT11 COL4A1 COXFA4 CTH CTNNB1 CTSV CTXN2 CXXC5 DDX3X EEF1A1 EIF3F ERGIC2 FAM8A1 FBXW5 FGFR1 FOXA1 FSTL1 GEMIN8 GJA1 GLCCI1 GLG1 H3-3B H3-5 HERPUD2 HES4 HNRNPA1 HNRNPA2B1 HSP90AB1 HSP90B1 HSPA5 HYOU1 IGF2BP3 LAMB1 LAPTM4A LRIG3 LTA4H LTF MAGOHB MCAM MFAP2 NOTCH1 NOTO NUCB2 NUS1 OLFML3 PCBP2 PDCD4 PDIA3 PDIA4 PDIA6 POSTN PPIB PRDX6 PUM1 RACK1 RPL26L1 RPL29 RPL35 RPS15A SAP130 SDC3 SDHC SEC61B SEMA3D SLC16A1 SLC25A6 SLC29A1 SMOC1 SPARC SST STRA6 TBC1D8 TBXT TCF12 TCF15 TFG TMSB15B UBE2V2 VDAC2 WIF1 WLS YTHDC1 YWHAE ZMPSTE24

Column: elife-64819-supp2.xlsx-Chick_35Somite_Figure_3C-LP
Genes (97): ACTB ARID3A ATP6V1G3 BAMBI BCL11A BHLHE22 BMP4 C1orf216 CACNG3 CCT6A CDH11 CELF2 CLEC3B CLIC4 COL1A1 COL6A3 CSRNP1 CTSZ CXXC5 DCN DDR2 DLX5 EBF3 FIBIN FLI1 FZD2 FZD4 GAPDH GATA5 GFRA2 GNAI2 GPR37 GPX3 GREB1 GSTM2 H2AZ1 HOXA11 HOXC10 HOXD11 HOXD12 HOXD8 HSPA8 ID1 ID2 ID3 JPT2 KIFAP3 LAMP5 LBX2 LIMD2 LRRC20 MAP3K7 MBNL2 MDK MFAP2 MIF MRPS10 MSL1 MSX1 MSX2 MTUS1 MYCN MYL9 NEDD9 NOG NR3C2 NSG2 OAF OPTC PAICS PLPP3 PRRX1 PRRX2 PSMD1 S100A6 SDC3 SDCBP SEM1 SEMA3F SEMA6A SERPINF1 SLC28A3 SNAI1 SNX7 SPARC SPR TGFB2 TIMM10 TNNC1 TWIST1 UNC5B UNC5C VOPP1 VSTM2L WNT5A YWHAH ZNF423

Column: elife-64819-supp2.xlsx-Chick_35Somite_Figure_3C-PSM
Genes (98): ACTN1 ADD3 ADGRL2 AKAP12 ANXA5 APLNR APLP2 ARHGDIB BTG2 CADM1 CD24 CD3E CDH2 CERK CFD CHST15 CLEC19A CLMP COLEC12 CORO1C CRISPLD2 CSRP3 CXCR4 DCBLD2 DHX37 DKK3 DLL1 DPYSL3 DUSP6 ENHO ERO1A FBXO2 FGF18 GAS6 GDF3 GNAI3 GORASP2 GRTP1 HAPLN1 HS6ST2 IL17RD ITGB3 JARID2 JCAD KCNJ5 KLHL9 LEF1 LIMD2 LLPH LPAR1 LRIG3 LSAMP LSP1 MAD1L1 MEOX1 METTL6 MID1 MSGN1 MTURN MVK NEBL NOTCH1 NSMCE2 NTM OLFM1 OSBPL5 PCP4 PLXNA2 PPFIBP1 PPM1E PPP2R3C PRCP PTTG1IP PVALB RAB30 RALY RAP1GDS1 RAPGEF1 RGS2 RNH1 RSPO3 SALL1 SGPL1 SIK1 SLC18B1 SLC2A1 SMARCD2 SMOC1 SYNPR TCEA2 TENT5A TIMM50 TMEM100 TMEM120A TMEM35B WDR36 WLS ZEB2

Column: elife-64819-supp2.xlsx-Chick_35Somite_Figure_3C-Neural
Genes (97): ACVR2B ALDOC ANKRD11 APOH AZIN1 BIRC2 CARS1 CCDC14 CCN2 CCND1 CDC20 CENPF CERCAM CHD7 CMTM8 COTL1 CRYAB CXCR4 DAAM1 DBNDD1 DBX2 ENKUR ENO1 FABP6 FAM133B FAM181A FSTL4 GAPDH GBX2 GDF2 GDPD4 GLCCI1 GLIPR2 GNG10 GPM6B GRAMD4 HES4 HES5 HMGB2 HMGN4 HOXA11 HOXA4 HOXB5 HOXB7 HSP90AA1 ID4 IMPDH2 JUN LDHB LMO4 MARCKSL1 MIF MTAP MYLK NCAM1 NDRG1 NMRK2 NSG1 OLIG2 PAK1 PALMD PAX6 PDE6D PGAM1 PKM PLEK2 PMP22 PODXL PRRC2C PRTG PSAT1 PSIP1 PTN PTTG2 RACGAP1 RASL11B RHOB SCD SFRP2 SLC29A1 SP8 SPAG9 TCF7L2 TCP1 THBS1 TMEM132C TUBA1A TUBA1B TUBB2B TUBB4B VCAN VIM VTN WNT4 XPA YBX1 ZEB2

Column: elife-64819-supp2.xlsx-Chick_35Somite_Figure_3C-NMP
Genes (99): ADD3 AKAP12 ANP32B AOPEP AP5M1 APBB1IP APCDD1 APLP2 ARHGEF9 ARID1B ARL1 ATP2B1 AXIN2 B3GNT7 B4GALT1 BAG3 BAMBI BORCS5 BRSK2 CD3E CD99 CDH2 CDX4 CHST15 CMTM8 COL4A1 COMTD1 CTNNBIP1 DHX37 DIXDC1 DLL1 EDEM2 EEF1B2 EIF3H ENHO EPHA1 EWSR1 FGF13 FGF18 FGF19 FGF8 GAD1 GJA1 GLO1 GNAI3 GREB1 GULP1 H3-5 HOXA11 HOXA4 HOXA5 HOXA7 HOXA9 HOXB5 HOXC9 HOXD11 HOXD12 ID4 JARID2 KIF5C LDHB LGALS8 LYPD6B MAOA METTL6 MID1IP1 MKRN1 MPZL2 MSGN1 MSX1 NPM3 NUP205 PALD1 PCBD1 PDE6D PSMD1 PTCHD1 RALGPS2 RALY RASGRP3 RIPK2 SALL1 SARNP SAT1 SCD SNX10 SP5 SPRY2 TBXT TESC TIMM50 TMEM123 TPST1 TXNDC5 VAV3 WLS WNT3A WNT5A WNT8A

Column: elife-64819-supp2.xlsx-Chick_35Somite_Figure_3C-Somite
Genes (99): ALCAM ALDH1A3 ANXA5 APLP2 ATOH8 CA2 CCDC88C CCN1 CD38 CD82 CDH20 CDON CENPX CITED4 CLEC19A COL8A1 COLEC12 CRIP1 CYP1B1 DCBLD2 DKK3 DLL1 DMRT1 EBF2 EIF5B EYA2 FABP5 FGFRL1 FMOD FSTL1 GADD45B GALNT1 GAS6 GDF3 GMDS GPC1 GPC4 HPCAL1 HSP90B1 HSPA5 ID3 IGSF21 KANK1 KDELR2 LEF1 LFNG LPAR1 LRIG3 MAGI1 MANF MEOX1 MESP1 MMD NBL1 NOTCH1 NPY NR2F2 NTN3 OLFM1 OLFML3 PAX7 PCP4 PCSK5 PENK PLOD2 PLPP3 POSTN PPFIBP1 PTN QPCT RASA3 RASD1 RASGEF1B RDH10 RHOU RIPPLY2 RND2 RNF11 RNH1 ROCK1 SDC4 SHISA2 SIX1 SLC35G2 SMOC1 SNAI1 SRXN1 STBD1 STRA6 SUSD1 TBX22 TCF15 TIMP3 TMEM100 TMEM47 TMSB4X TSKU TUBAL3 TWIST1

Column: elife-64819-supp2.xlsx-Chick_35Somite_Figure_3C-Ectoderm
Genes (98): ACTB ACTG1 ACTR3 ANGPT2 ANXA2 AP1S3 APOD APP ASTL ATIC ATP1B1 ATP6V1G1 BASP1 BTG1 CARMIL1 CCNI CD44 CDH1 CLDN1 CLDN3 CNN3 COBLL1 COL14A1 COL17A1 CPM CXCL14 DCN DDT DLX5 DMD DSP EMB EMX2 EPCAM ESRP2 FARP1 FGF12 FKBP9 FN1 GNG4 GPC1 GPI GPX1 GSTT1 H3-3B HEXB IGFBP2 INPP5A IRF6 JUP KRT14 KRT18 KRT19 KRT7 LASP1 MCAM MDK MPZL3 MYH9 MYL9 NANOS1 NBL1 NEK6 NREP NT5DC2 PDGFA PDLIM1 PHLDA2 PKD2 RARB RPL37 S100A11 SCARB2 SCRN1 SERPINH1 SERTM1 SH3BGRL3 SH3YL1 SOSTDC1 SPARC TFAP2A TFAP2B TJP2 TMEM167A TMSB15B TP63 TPD52 TPM1 TPM3 TPT1 TSPAN13 TTC39A TUBAL3 TXNDC17 WNT6 YWHAQ YWHAZ ZNF385C

Column: elife-64819-supp2.xlsx-Chick_35Somite_Figure_3C-LP2
Genes (98): AHR ALDH1A2 ANXA1 ATP5MC3 BAG3 BAMBI BARX1 BCAP29 BMP2 BZW2 CALM2 CAPRIN1 CDH11 CDK6 CDKAL1 CELF2 CLDN3 CNN3 COL1A1 COX6C DGKZ DHRS3 DPYS DUSP1 EEF1A1 EPCAM EPHB3 EVX1 EXOC1 EZR FAM107B FOXA1 GAPDH GLCCI1 GLRX2 GLTP GM2A GPC3 GPX1 HIF1A HOXD13 ID3 IDH2 IGF2BP3 IGFBP2 ISL1 KCNE3 KCNIP4 KIFAP3 KRT18 KRT7 LBH LGALS3 LIX1 LMO1 LTF MDK METRNL MID1IP1 MMP2 MYL9 NMT2 NR2F2 NR3C2 NREP NSA2 OLFML3 PDCD4 PEF1 PITX1 PLCG1 PRDX1 PRR5 PRRX1 PTP4A1 QDPR RAB2A RASL11B RDH10 RUNX1T1 S100A6 SHH SIX1 SLC25A22 SPARC SPCS3 SRI TCF12 TCF21 TMSB15B TNFRSF21 TPD52 TPM4 TSPAN13 UFM1 UNC5C VEGFD ZNF521

Column: elife-64819-supp2.xlsx-Chick_35Somite_Figure_3C-Blood
Genes (98): ABCB10 ACADL ADA AHCYL1 AK2 ALAD ALDOB AOC1 AP2M1 APRT ARHGEF39 ARID3A BLVRA CA2 CCND3 CIAPIN1 CLOCK DAB2 EAF2 EIF5A2 ENPEP EPB42 FECH FOS FRRS1 FTH1 GCAT GLRX5 GPX1 HAGH HBA1 HBE1 HBM HBZ HDGF HEBP1 HK2 HMBS INHA ISCA1 ITGA2B ITM2A LMO2 MBNL1 MCRIP2 MEMO1 METAP2 MGST3 MIMS2 MYC NARF NCOA4 NECAB2 NFE2L2 NHERF2 NRBP2 NT5DC2 ODC1 OSBPL6 PABPC1 PRDX1 PRDX3 RBM38 RCL1 REEP1 RFESD RPL23A RPL37 S100A10 SLC25A37 SLC25A39 SLC29A1 SLC43A3 SLC4A1 SLC6A13 SMAP2 SNX5 SOD1 SPTAN1 STEAP3 SUSD1 SUSD3 TAL1 TFRC TMEM183A TPCN2 TSPO2 TST TUBA1B TUBB1 TXN UBA52 UBE2H UROD VDAC1 VDAC2 YBX3 ZFPM1

Column: elife-64819-supp2.xlsx-Chick_35Somite_Figure_3C-Notochord
Genes (95): AGRN ANGPT2 ANXA2 B4GALT1 BMP5 BTG1 CA10 CAPSL CASTOR2 CCDC60 CCK CCN2 CD93 CHRD COL4A1 COL8A1 COPB1 CORO1B CPE CRTAC1 CTHRC1 CTNND1 CTSA CTSV DEGS1 DHRS3 DISP1 DLG5 DMAC2L DPYS DYNLT2 ETFA FAM107B FKBP1B FOXA1 FOXA2 FRMD3 GDF9 GFRA1 GLRX HPCAL4 HTRA1 ITPK1 LCAT LEFTY2 LMX1B LTF LY86 MCAM MNX1 MPP3 MTFR1 MYCT1 MYO3A NCAN NDRG1 NKX6-1 NOTO NPR3 OPTC P2RX4 PALMD PAPSS1 PDCD4 PEPD PLPPR1 POSTN PTPN6 PTX3 RAMP2 S100A6 SDC2 SHH SP5 SPARC SPATS2L SST SYNM TAC1 TAF7L TBXAS1 TBXT TEX264 TGFB3 TIMP3 TLL1 TMEM158 TMEM175 TRPC3 TXN VCAN VTN WIF1 WRNIP1 YOD1

Column: elife-64819-supp2.xlsx-Chick_all_stages_Figure_3E-postPS
Genes (97): ARID3A ATP6V1G3 BAMBI BASP1 BBOX1 BHLHE22 BMP4 BRINP1 C1orf216 CCT5 CDC42EP4 CDH11 CFC1 COA7 COL1A1 COL6A3 CSRNP1 CYP51A1 DCN DDR2 DLX5 DOK4 EBF3 EFNB1 FABP7 FARP1 FIBIN FLI1 GAPDH GATA2 GATA5 GLB1 GPX3 GREB1 H2AZ1 HK2 HMGN4 HOXA11 HOXA9 HOXB5 HOXC10 HOXD11 HOXD12 HOXD8 HPDL HSPA8 ID1 ID2 ID3 JAM3 JCAD KDR LBX2 LDHB LIMD2 LRRC20 MAD1L1 MAPRE2 MDK MFAP2 MSL1 MSX1 MSX2 MTUS1 NOG NR2F2 NUCKS1 OAF OPTC PITX2 PLPP3 PPID PRRX1 PRRX2 PSMD1 PTGS1 SDC3 SEPTIN11 SEPTIN9 SERPINF1 SKAP2 SMAD6 SNAI1 SPC25 SPRED1 SS18L1 SVIL TCF12 TCP1 TGFB2 TWIST1 UNC5B UNC5C VSTM2L WNT5A ZEB1 ZNF423

Column: elife-64819-supp2.xlsx-Chick_all_stages_Figure_3E-Epiblast
Genes (97): ABCE1 ACOT7 ADSS2 AIG1 AKR1D1 ANO3 AP1S3 ASTL B2M C1QBP CA2 CACNG3 CALM2 CAPRIN1 CDCA7L CLDN1 CYCS DNMT3A DUSP14 DUSP19 EDNRB EIF3E EIF3H EIF3M EIF4G2 ENPP2 EPCAM FGFR3 FRZB G3BP1 GPX1 GPX4 HDLBP HELLS HK1 HSP90AA1 HSPE1 HTRA1 ING5 IPO5 IVNS1ABP KPNA2 LARP7 MAP1B MARCKSL1 METAP2 METRNL MPZL3 MYL9 NAP1L1 NPEPPS NSG1 NT5DC2 PAICS PDCD4 PDGFA PGM1 PKM PLAC8L1 PLPP1 POLR2E PPAT PRDX1 PRELID1 PSMA5 PTGES3 R3HDM1 RANBP1 SALL4 SAP30 SFRP2 SGK1 SLC25A5 SLC34A2 SLC35E3 SP5 SSBP2 STK26 SUCLG2 TFDP1 TGIF1 THY1 TMSB15B TNFSF10 TOMM20 TRIM71 UBE2D3 UMPS VAV3 VRTN XPA YEATS4 YRDC YWHAH YWHAQ ZDHHC6 ZFYVE19

Column: elife-64819-supp2.xlsx-Chick_all_stages_Figure_3E-PSM
Genes (98): ACTN1 ADD3 ADGRL2 AKAP12 ANXA5 APLNR APLP2 ARHGDIB BTG2 CADM1 CD3E CDH2 CERK CFD CHST15 CLEC19A COL5A1 COLEC12 CORO1C CRISPLD2 CXCR4 DCBLD2 DHX37 DLL1 DUSP6 ENHO ERO1A FGF10 FGF18 GAS6 GDF3 GNAI3 GRTP1 HAPLN1 HDGFL3 HOXA4 IL17RD JARID2 JCAD KCNJ5 KLHL9 LEF1 LIMD2 LLPH LPAR1 LRIG3 LSAMP LSP1 MAD1L1 MEOX1 METTL6 MSGN1 MTURN MVK NEBL NOTCH1 NUCKS1 OLFM1 OSBPL5 P4HA2 PCP4 PDZRN3 POSTN PPFIBP1 PPM1E PPP2R3C PRCP PTN PTTG1IP RAB30 RALY RBM38 RGS2 RNH1 RSPO3 SALL1 SDC3 SGPL1 SIK1 SLC18B1 SLC2A1 SMOC1 SPOP STMN1 SUSD1 SYNPR TENT5A TIMM50 TMEM100 TMEM120A TMEM35B TUBAL3 WDR36 WIF1 WLS ZEB2 ZNF503 ZNF609

Column: elife-64819-supp2.xlsx-Chick_all_stages_Figure_3E-NMP
Genes (99): ADD3 AKAP12 ANP32B AOPEP APBB1IP APCDD1 APLP2 ARHGEF9 ARID1B ARL1 ASB13 ATP2B1 AXIN2 B3GNT7 B4GALT1 BAMBI BIRC2 BRSK2 CD3E CD99 CDH2 CHST15 COL4A1 COMTD1 CTNNB1 DHX37 DLL1 DRAXIN EDEM2 ENHO EPHA1 FGF18 FGF19 FGF8 GAD1 GCNT1 GJA1 GNAI3 GREB1 GULP1 HOXA11 HOXA4 HOXA5 HOXA7 HOXA9 HOXB5 HOXB7 HOXB8 HOXC9 HOXD11 HOXD12 HOXD4 ID4 IGF1R JARID2 KIF5C LDHB LGALS8 LMO4 LRP11 LYPD6B METTL6 MID1IP1 MKRN1 MPZL2 MSGN1 MSX1 NKAIN4 NPM3 NUP205 PALD1 PCBD1 PDE6D PIK3R5 RALY RASGRP3 RIPK2 SALL1 SAT1 SCD SDC3 SKAP2 SLC16A1 SLC2A1 SNX10 SP5 SPRY2 STMN1 TBXT TESC TMEM123 TPST1 UNG VAV3 WLS WNT3A WNT5A WNT5B WNT8A

Column: elife-64819-supp2.xlsx-Chick_all_stages_Figure_3E-Mesoderm
Genes (97): ABCD4 ACTB AGRN AGRP AKAP12 ALDH1A2 ALDOC AMN1 APLNR ARHGAP8 ATP6V0D1 AWAT1 B2M BHLHE22 CACNG3 CADM1 CCDC88C CD24 CDC42EP4 CDH2 CFC1 CGNL1 CLEC19A COL13A1 DACT1 DKK3 DRAXIN EEF1D ESPNL FN1 FOXG1 FST GATA2 GATA4 GATA5 GCHFR GDF3 GJB6 GM2A GOLIM4 HAS2 HSPA8 JAM3 JCAD KCNA3 KDR KLHL9 KRAS LAMB1 LMO2 LONP1 LZTS1 MAPKAP1 MESP1 MEX3A MSGN1 NCOR2 NDP NFASC NKAIN4 NPBWR1 NPM3 NTM PALD1 PARP1 PBX3 PCSK5 PDZRN3 PLIN4 PMVK POMC PRTG RASGRP1 RASSF2 RDH10 ROCK1 RTF1 SCGN SEPTIN9 SETD6 SFRP1 SGPL1 SLC11A2 SP5 SSH2 SST TAL1 TBXT TCOF1 TMEM37 TMSB4X TUBA1C TWIST1 VRTN XKR8 ZEB2 ZFPM1

Column: elife-64819-supp2.xlsx-Chick_all_stages_Figure_3E-Neural
Genes (98): ACTG1 ACVR2B AK1 ALDOC ANP32B APOH AZIN1 BIRC2 CCN1 CCN2 CERCAM CHCHD10 CHD7 CKAP2 CMTM8 COL5A1 COTL1 CRYAB DBNDD1 EEF2 ENO1 FABP6 FAM181A FUBP1 GAPDH GBX2 GDF2 GDPD4 GLCCI1 GLIPR2 GNG10 GRAMD4 HDGF HES4 HES5 HMGN4 HOXA11 HOXA4 HOXA7 HOXA9 HOXB5 HOXB7 HOXC10 HOXC9 HOXD11 HOXD12 HOXD13 HOXD4 HSPA5 HSPH1 ID3 ID4 JUN LDHB LMO4 MAPRE2 MARCKSL1 MTAP MYLK NCAM1 NMRK2 NREP NUCKS1 PAK1 PAX6 PDE6D PGAM1 PLEK2 PMP22 PODXL PRRC2C PTN PTTG2 RASL11B RHOB SCD SERBP1 SFRP2 SP8 SPAG9 STMN1 TCF7L2 TCP1 THBS1 TIMP3 TMEM123 TMEM132C TOP2A TUBA1A TUBA1B TUBB2B TUBB4B TXN VCAN VIM WNT4 YBX1 ZEB2

Column: elife-64819-supp2.xlsx-Chick_all_stages_Figure_3E-Somite
Genes (98): ACTG1 ALCAM ALDH1A3 ANXA5 APLP2 ARHGDIB ATOH8 CALM1 CAPZB CCN1 CD38 CDH20 CDON CDV3 CENPX CITED4 COL5A1 COL6A3 COL8A1 COLEC12 COX7C CYP1B1 DCBLD2 DLL1 DMRT1 EBF2 EBF3 EIF5B EYA2 FABP5 FGFRL1 FMOD FSTL1 GADD45B GALNT1 GLIPR2 GMDS GPC1 GPC4 HES4 HMGN1 HPCAL1 HSP90B1 HSPA5 ID3 IGSF21 JUN KDELR2 LEF1 LFNG LIMD2 LPAR1 LRIG3 MEOX1 MMD MPDZ NBL1 NCAM1 NOTCH1 NPY NR2F2 NUCKS1 OLFML3 PAX7 PCP4 PLOD2 PLPP3 POSTN PPFIBP1 PTN QPCT RASA3 RASD1 RDH10 RHOU RIPPLY2 RNH1 SDC4 SHISA2 SIX1 SLC35G2 SMOC1 SOD1 SRXN1 STBD1 STMN1 STRA6 SUSD1 TBL1XR1 TBX22 TCF15 TIMP3 TMEM100 TMEM47 TMSB4X TSKU TUBAL3 TWIST1

Column: elife-64819-supp2.xlsx-Chick_all_stages_Figure_3E-Ectoderm
Genes (99): ACTB ACTG1 ACTR3 ANGPT2 ANXA2 APP ARF1 ATIC ATP1B1 ATP6V1G1 BASP1 BTG1 CARMIL1 CCNI CD44 CDH1 CIRBP CLDN1 CLDN3 CNN3 COBLL1 COL14A1 COL17A1 CPM CSRP2 CTDSPL CXCL14 DBNDD2 DCN DDT DLX5 DMD DSP DYNLL2 EEF1A1 EMX2 EPCAM ESRP2 FGF12 FN1 GNG4 GPC1 GPI GPX1 GPX8 GSTT1 H3-3B HEXB HNRNPA3 ID3 IGFBP2 INPP5A IRF6 JUP KRT14 KRT18 KRT19 KRT7 LASP1 MCAM MDK MPZL3 MYH9 NANOS1 NBL1 NEK6 NREP PABPC1 PDGFA PHLDA2 PKD2 RARB RPL29 RPL37 RPS15A S100A11 SERPINH1 SERTM1 SH3BGRL3 SOSTDC1 SPARC STMN1 TFAP2A TFAP2B TMEM167A TMSB15B TP63 TPM1 TPT1 TRARG1 TSPAN13 TTC39A TUBAL3 TXNDC17 WNT6 YWHAQ YWHAZ ZNF385C ZNF706

Column: elife-64819-supp2.xlsx-Chick_all_stages_Figure_3E-LP
Genes (91): AMMECR1L ANKRD55 APOA1 AQP11 ASIC4 BCO1 BTBD8 CALR CASS4 CCDC122 CDH5 CDK12 CFAP99 CHGA CLDN16 CNGA1 CSMD3 CTLA4 CUX2 DNAH1 DTX1 ENPP3 ETS1 FGD4 GABRD GJB5 GPR143 GRIA3 GTF2E1 HACD1 HEBP2 HELB HMGA1 HMX2 HYKK IFNG IFT27 IGF1 IKZF3 IL7R INTS15 JAG1 KCNK3 KHK KNDC1 LGALS1 MAP1A MAP1LC3C MAP3K12 MAPKAPK5 MATK MLH1 MRAS MSGN1 MTHFD2L N4BP1 NIPA2 OBSL1 OPHN1 PGA3 PITX2 PLTP PLXND1 PPP1R9A PPP4R1 PPP6R2 PTPN4 PTPRU PXK RAB17 RGS5 SECISBP2 SFTPA2 SH3RF1 SHLD1 SIN3B SIPA1 SLC25A12 SLC25A24 SLC26A4 SLC35E2B STIP1 TARBP1 TBX6 UNC80 UPB1 USP33 WDR11 WDR7 ZBTB21 ZNF236

Column: elife-64819-supp2.xlsx-Chick_all_stages_Figure_3E-Endoderm
Genes (97): AIF1L AKR1D1 ALDH1A1 ANO3 AP2M1 APOA1 ARHGAP11A ARHGAP29 AXIN1 BLNK BLVRA CALM2 CDX4 CHMP2B CLDN3 CMIP CNN3 COTL1 CTSC CXCR4 DAB2 DAP DAPP1 DHRS11 DMD EOMES EPCAM EZR FIBIN FKBP4 FOXA1 FOXA2 GATA5 GATA6 GJB1 GJB6 GSG1 GUCA2A HSPE1 ID2 KPNA3 KRT18 KRT19 KRT7 LGALS2 LIMK2 LIN7C LSP1 MOSPD2 MPZL3 MYL12A MYL9 NAXD NDRG1 NHSL3 PABPC1 PDZK1IP1 PI4K2B PITX2 PKD2 PLCXD1 PNRC2 PRTG PTBP1 PTX3 RARRES1 RFXAP RGL1 RGN SCIN SLC25A20 SLC5A1 SLITRK4 SNAP23 SOX17 STK17A STX7 TGM2 TJP2 TMSB15B TMSB4X TNFRSF6B TNFSF10 TNNC1 TP53BP2 TPM1 TPM4 TSPAN8 TTPAL TUBB6 TYRO3 UGT1A1 VDAC1 VPS26A WBP1L WEE1 ZBTB7C

Column: elife-64819-supp2.xlsx-Chick_all_stages_Figure_3E-LP2
Genes (96): ADH5 ALDH1A2 ANXA1 ARL4C ATP5MC3 ATP5MK BAMBI BZW2 CCNI CDK6 CDKAL1 CELF2 COL1A1 COX6C COX7C CYP26A1 DBNDD2 DPYS DPYSL2 DUSP1 DYNLT1 EEF1A1 EEF2 ENO1 FAM168B FOXA1 FSTL1 FZD4 GAPDH GLCCI1 GLO1 GP1BB GREB1 HIPK3 HMGN4 HNRNPA1 HOXA11 HOXA9 HOXC12 HOXD11 HOXD12 HOXD13 HSDL2 ID3 IDH1 IGFBP2 ISL1 KIFAP3 KRT18 KRT7 LGALS3 LIX1 LTF MAFB MDK MFAP2 MID1IP1 MMP2 MNX1 NR2F2 NR3C2 NREP OPTC PCBD1 PNRC1 PPIA PRDX1 PRRX1 PTP4A1 PTTG2 QDPR RACK1 RASL11B RDH10 RPL23A RPL26L1 RPL29 RPL37A RPL8 RUNX1T1 S100A6 SCD5 SCOC SDCBP SPARC STMN1 TBCA TCF21 TNFRSF21 TPM4 TXN TXNDC5 UBE2H UNC5C VEGFD ZNF521

Column: elife-64819-supp2.xlsx-Chick_all_stages_Figure_3E-Notochord
Genes (96): ADGRL2 ADRA2B AFAP1L1 ANGPT2 ANXA6 APLP2 ASIP BSG CA10 CAPSL CBLB CDH2 CHRD CLEC19A CLPTM1 COL4A1 COL8A1 CTSV CTXN2 CXCL13 DISP1 DNAJC3 DRAM1 DRD4 EML4 ERGIC2 FAM110B FGF8 FLOT2 FLT4 FOXA1 FOXA2 FRMD3 G0S2 GCHFR GJA1 GLRX GOLPH3L GSC HAS2 HSP90B1 HSPA5 IGFBP5 IGSF21 ITPK1 LAPTM4B LEFTY2 LGMN LTF LY86 MCAM MNX1 MYO3A NFASC NHERF2 NOTO NTM NUCB2 OLFML3 OSBPL3 P4HA3 PCDHGA2 PDIA4 PHACTR1 PHLDA2 POMC POSTN PRNP PTPA RAMP2 SDC2 SEMA3D SERPINE2 SFRP1 SHH SLIT3 SP5 SPARC SPR SST STK10 STMN2 STRA6 SYT4 TAC1 TBC1D8 TBXT THBS4 THPO TIMP3 TIRAP TLL1 TRARG1 VTN WIF1 XIAP

Column: elife-64819-supp2.xlsx-Chick_all_stages_Figure_3E-Blood
Genes (97): ABCB10 ACADL ADA AHCYL1 AK2 ALAD ALDOB AOC1 AP2M1 APRT ARHGEF39 ARID3A BLVRA BTF3 CA2 CCND3 CIAPIN1 CLOCK COLEC12 COX17 DAB2 EAF2 EIF5A2 ENPEP EPB42 FAU FECH FOS FRRS1 FTH1 GLRX5 GPX1 HAGH HBA1 HBE1 HBM HBZ HDGF HEBP1 HK2 HMBS INHA ISCA1 ITGA2B ITM2A LMO2 MBNL1 MCRIP2 METAP2 MGST3 MIMS2 NARF NCOA4 NECAB2 NFE2L2 NHERF2 NRBP2 ODC1 PABPC1 PRDX1 PRDX3 RBM38 REEP1 RPL23A RPL29 RPL35 RPL37 RPS16 S100A10 SERBP1 SLC25A37 SLC25A39 SLC4A1 SLIRP SMAP2 SNX5 SOD1 SPTAN1 STEAP3 SUSD1 SUSD3 TAL1 TFRC TMEM183A TOMM6 TPCN2 TSPO2 TUBA1B TUBB1 TXN UBA52 UBE2H UHRF1 UROD VDAC2 YBX1 YBX3

Column: elife-64819-supp2.xlsx-Chick_Subset_Figure_3H-PSM
Genes (99): ABHD4 ACTN1 ADGRL2 AKAP12 ALDH1A2 ANXA5 APLNR APLP2 ARHGDIB BRI3BP BTG2 CABP1 CADM1 CD24 CDH2 CFD CLEC19A COLEC12 CORO1C CRISPLD2 CXCR4 DCBLD2 DHX37 DLL1 DUSP6 ENHO ERO1A FGF10 FGF18 GAS6 GDF3 GNAI3 GRTP1 HAPLN1 ISLR JCAD KCNJ5 KLHL9 KRT19 LEF1 LIMD2 LIN28A LLPH LOXL1 LPL LRIG3 LSAMP LSP1 MAD1L1 MAP7D1 MDK MEIS1 METTL6 MID1 MSGN1 MTURN MVK NEBL NMNAT3 NOTCH1 NTM OLFM1 OSBPL5 P4HA2 PCP4 PDZRN3 PITX2 PLXNA2 PPFIBP1 PPM1E PPP2R3C PRCP PTRHD1 PTTG1IP PVALB RAB30 RBM38 RGS2 RNH1 RSPO3 SEPTIN3 SEPTIN9 SGPL1 SIK1 SLC18B1 SMOC1 SP5 SST SYNPR TENT5A TIMM50 TMEM100 TMEM120A TMEM35B WDR36 WIF1 XKR8 ZDHHC20 ZEB2

Column: elife-64819-supp2.xlsx-Chick_Subset_Figure_3H-NMP
Genes (96): AGTRAP AKAP12 ANXA2 AOPEP APBB1IP APCDD1 ARHGAP8 ARHGEF9 ARL1 ASTL ATP2B1 ATP6V1B2 AXIN2 B3GNT7 B4GALT1 BAMBI BMP2 CACNG3 CD81 CD99 CDX1 CDX4 CFC1 CHST15 CLDN1 COL4A1 CTNNBIP1 CTSV CXCL14 DLX5 DRAXIN EDEM2 EDNRB EIF3H ENHO EPCAM EPHA1 ESRP2 EVX1 FGF19 FGF8 GAD1 GATA2 GCNT1 GJA1 GLTP GREB1 HEXB HOXA7 HOXB7 HOXB8 HOXD12 ID4 ING5 JARID2 KCNK17 KRT18 LDHB LEFTY2 LGALS8 LRP11 LYPD6B METTL6 MID1IP1 MNX1 MPZL2 MPZL3 MSX1 MSX2 MT3 MYO1E NKAIN4 NPM3 PIK3R5 PLAC8L1 PLPP1 PRTG RASGRP3 S1PR1 SAT1 SDC3 SNX10 SP5 SPRY2 ST14 TBXT TESC TPST1 TSPAN13 VAV3 VRTN WLS WNT3A WNT5A WNT5B WNT8A

Column: elife-64819-supp2.xlsx-Chick_Subset_Figure_3H-Neural
Genes (97): ACVR2B ALDOC AP1S2 APOH ARL4C AZIN1 BTG1 CALM2 CCDC14 CCN2 CDH11 CERCAM CHD7 CKAP2 CMTM8 CNN3 COTL1 DBNDD1 DBX2 DDT EMB ENKUR ENO1 FABP6 FAM181A FIBIN GAPDH GBX2 GDF2 GDPD4 GLCCI1 GLIPR2 GNG10 GRAMD4 HDGF HES4 HES5 HMGN4 HOXA11 HOXA9 HOXB5 HOXB7 HOXC10 HOXD12 HOXD13 HSP90AA1 ID1 ID3 ID4 JUN LDHB LMO4 MAPRE2 MARCKSL1 MTAP MYLK NCAM1 NDRG1 NMRK2 NREP PAK1 PAX6 PDE6D PDGFA PGAM1 PKM PLEK2 PMP22 PODXL PSAT1 PTN PTTG2 RASL11B RHOB SCD SFRP2 SLC29A1 SP8 SPAG9 SPARC TCF7L2 TCP1 THBS1 TIMP3 TMEM123 TMEM132C TUBA1A TUBA1B TUBB2B TUBB4B TXN VCAN VIM WNT4 XPA YBX1 ZFHX3

Column: elife-64819-supp2.xlsx-Chick_Subset_Figure_3H-Somite
Genes (98): ALCAM ALDH1A3 ANXA5 APLP2 ATOH8 CA2 CALM1 CAPZB CCN1 CD38 CDH20 CDON CENPX CIRBP CITED4 COL5A1 COL6A3 COL8A1 COLEC12 COX7C CRIP1 CYP1B1 DCBLD2 DMRT1 EBF2 EBF3 EYA2 FABP5 FGFRL1 FMOD FSTL1 GADD45B GALNT1 GLIPR2 GMDS GPC1 GPC4 HMGN1 HPCAL1 HSP90B1 HSPA5 ID3 IGSF21 KANK1 KDELR2 LEF1 LFNG LPAR1 LRIG3 MDK MEOX1 MMD MPDZ NBL1 NOTCH1 NPY NR2F2 NUCLEOLIN OLFML3 PAX7 PCP4 PLOD2 PLPP3 POSTN PPFIBP1 PPID PTN QPCT RASA3 RASD1 RASGEF1B RDH10 RHOU RIPPLY2 RNF11 RNH1 SDC4 SHISA2 SIX1 SLC35G2 SMOC1 SNAI1 SPSB4 SRXN1 STBD1 STRA6 SUSD1 TBX22 TCF15 TIMP3 TMEM100 TMEM47 TMSB4X TPM1 TPM4 TSKU TUBAL3 TWIST1

Column: elife-64819-supp2.xlsx-Chicken_Figure_4-PSM
Genes (99): ABHD4 ACTN1 ADGRL2 ANXA5 APLP2 ARHGDIB BTG2 C1D CADM1 CD24 CDH2 CFD CITED4 CLEC19A CLMP COLEC12 CORO1C DCBLD2 DDX10 DHX37 DKK3 DLL1 DMRT1 DPYSL3 DUSP6 ERO1A FGF18 GADD45A GADD45B GAS6 GDF3 GMDS GNAI3 GRTP1 HAPLN1 HMGN1 JCAD KLHL9 LEF1 LIMD2 LLPH LPAR1 LRIG3 LSAMP LSP1 MAD1L1 MANF MDK MEOX1 METTL6 MID1 MRPS30 MSGN1 MVK MYC NBL1 NOTCH1 NTM OLFM1 OSBPL5 P4HA2 PARP16 PCP4 PLCG1 POSTN PPFIBP1 PPM1E PPP2R3C PTN PTTG1IP PXN QPCT RAB30 RAP1GDS1 RHOU RNH1 RPL22L1 RSPO3 SDC4 SHISA2 SIK1 SLC18B1 SLC25A4 SMAP2 SMARCD2 SMOC1 STMN1 SUSD1 SYNPR TCF15 TENT5A TIMM50 TMEM100 TMSB15B TUBAL3 TWIST1 WDR36 WIF1 ZEB2

Column: elife-64819-supp2.xlsx-Chicken_Figure_4-NMP
Genes (101): AHCYL2 ANXA2 AOPEP AP5M1 APBB1IP APCDD1 ARHGEF9 ARID1B ARL1 ATP2B1 AXIN2 BAG3 BAMBI BRSK2 CD3E CD99 CHIC1 CHST15 CMTM3 COL3A1 COL4A1 COMTD1 CTNNBIP1 DIXDC1 DLX5 DYNC1I1 EAF2 ECH1 EIF3H ENHO ESRP2 EVX1 EWSR1 FER FGF1 FGF13 FGF19 FGF8 GAD1 GJA1 GREB1 GULP1 HEXB HMOX1 HOXA5 HOXA7 HOXA9 HOXC8 HOXC9 HOXD11 HOXD12 ID2 IGF1R JARID2 KCNT1 LGALS8 LHFPL6 LPGAT1 LRP11 LYPD6B MAF MBP MEIG1 METTL6 METTL9 MID1IP1 MKRN1 MLF1 MMP2 MNX1 MPZL2 MSX1 MSX2 NAXE NPM3 NUP205 POGLUT1 PTCHD1 RAB3GAP1 RALY RASGRP3 REEP1 REPS1 RIPK2 SAT1 SDC3 SLC41A3 SLC68A1 SNX10 SPRY2 TBXT TESC TP63 TPST1 UPP1 VAV3 VSTM2L WLS WNT3A WNT5A ZBED1
